Paper: PMC10135408 (part 2 of 4)
Source: Rummagene, which extracts columns of genes from supplementary tables. Genes are given as human symbols even where the study used another organism, and not in the table's order.

Column: peerj-11-15231-s010.xlsx-DEGs_and_DSGs-Brain-only_DSGs_1535
Caption: DSGs in each tissue, we also performed enrichment analyses on each set of genes (**Table S10**)  The lists of overlapped differentially expressed genes (DEGs) and differentially spliced genes (DSGs) between the brain and liver, only DEGs and only DSGs in the brain and liver  Click here for additional data file
Genes (1520): SUPT6H CHAF1B LAMP5 RBMS3 PTPRK SEC61A1 SORBS2 ECI2 CNIH1 TTYH1 ZNF512B AP3S2 UBL3 GLUL CDH9 ROCK1 FSD1L COQ8B KLHL32 RIPK1 PIGK TCF20 FCGR1A STK32C MAP4K3 RPS18 ZNF639 COA7 TMCO6 PCBP2 GRM4 PHC1 COL23A1 FLOT1 PFKM XRCC1 IMMP2L ZDHHC9 ZNF19 RTN2 GRIK1 PPP1R3D PTCH1 SPSB3 CACNB4 PBX3 DZIP3 FAM174B MLF1 RBM18 BCL2L11 ZNF789 ZNF513 ATP9A B4GALT6 PISD RBBP6 WRAP53 MSANTD2 PNPO PPFIBP1 PEX5L CEP170 SNX3 PXN SFSWAP RERE ERAL1 DNAJC16 NELFCD ADNP CAPN15 FHL1 PRRC2A GTF2H3 NFIC PHC3 SEMA6D SHROOM1 NAT9 ARMCX5 UBE2W KYAT1 SEC24C PPP1R12C DMXL1 VCP ERICH1 GRIN3B PPIP5K1 RCE1 MYT1 PRDM2 FBXO38 MOBP OSBPL6 FBF1 PCNX1 CPNE2 MEIS3 MED1 ARHGAP12 URB2 ZNF805 OSBPL9 ICE2 ARRB2 VWC2L HDAC11 KCNB1 XIAP SALL1 CHPT1 ZNF512 TFDP1 TTC23 PTCD2 MAP2K4 RIMS3 SENP7 DRC4 DDX46 CCDC85A HNRNPAB TEX264 NUDT22 TMEM80 TRIM39 CCP110 CANX TMEM68 CRY1 EEFSEC UNC5D CD46 PLEKHH1 CA11 TMEM63C AFAP1 PHRF1 SRGAP2 TIPIN ODR4 ZFAND2A DENND10 COQ6 MDGA2 EPS8 ZC3H7A MAP2K5 PUM2 EXOC1 PIP5K1A ZNHIT3 DCDC2B KCNJ6 STX18 OXR1 PRKACB TFAP4 SNTB2 PHLDB1 PPP1R13L MTG1 TAF1C CHD7 DCAF8 HDAC3 UGDH IL11RA SLC12A2 CRAMP1 CHCHD3 TSNARE1 GRIK5 ARL2BP MPEG1 CHCHD7 KLHDC4 CMIP COPS7B ABHD5 KCNMA1 STIMATE NKPD1 OSBPL1A RABL2A LRRC7 FUZ CRELD1 WASF1 SPRED2 BOD1 GRM1 UBE2G1 SPAG16 STAMBP HGH1 COMMD5 WDR13 RALY MFSD6 RALGAPA1 WASHC3 CALB2 DDX49 PGM3 TSLIG3C FMR1 EXT2 SLIT2 RGS3 ZNF354C PTPRA MTMR4 PTK2 EFL1 KMT5C TRRAP MTMR3 CCT8 MYO9B ZNF467 CPSF4 MPRIP RAB36 HFE KCNN2 PPOX RPS6KA4 FOXN2 CFAP100 PLAAT3 KCNA3 CPNE6 ZMPSTE24 TSPAN11 PCNX2 EIF4G3 NEK8 HM13 SCAMP1 ADGRB3 TCERG1 AOC2 CAPRIN2 THAP3 MAST3 RNF112 DDR2 SMIM14 ITIH3 PRKCB CDC42BPA FKBP7 PSIP1 PDZD11 PLPPR3 KCND3 SLC6A6 UNC79 DTNA AFDN DAZAP1 MBD1 ARL2 SPATA7 KIN MRAS NOP56 BCL2L13 UFD1 CD81 MED23 BEAN1 ZMYM5 BCCIP AKAP9 BAK1 SIPA1 EIF2S3 MAP4K4 CLU TMEM25 ATP6V1B2 DNAJC7 NAXD GINS1 SH2D5 CUTA SGK1 GRM8 ZNF827 STK25 MTCL1 PRELID3B NRCAM ELAVL4 AP1S2 CAMK4 MICAL3 MAPK15 SLC44A2 VAMP4 TNK2 SPOCK3 PPFIA4 PACC1 CLK1 RUFY2 CEP164 MCTP1 MTRF1L CHN1 ZNF106 DPP3 ARHGEF7 DUSP22 TIE1 ST3GAL5 RBBP8 FRMPD3 PATJ DISP2 NXPE3 IKZF5 TMEM41A HLF ZBTB49 TTLL1 DUSP23 ANXA6 GALNT11 DDR1 SSBP4 PORCN RICTOR LZIC FAIM TRAK1 EPB41L2 KCNIP4 MPP2 RAB5C DPAGT1 RBM39 GRIA2 ST18 PARP6 BMP1 STN1 ANKRD13D CLCN2 ZNF34 MARK3 ZNF664 UBE2T FEZ1 RNF41 TCTN1 ZNF280D ZDHHC3 MAPKAP1 ANKRD13B AGFG1 MED6 ZFAND4 RBFOX1 TSSC4 WDR47 MPPED2 ELAPOR1 EPC2 HES4 DCTN3 CADPS LIFR IL16 TAX1BP1 CACNA2D3 PPIL6 ADARB1 LCN6 NTRK2 VSIG8 TUB RHOT2 METTL14 FDXR WDR7 SHARPIN BRD1 KIDINS220 PPFIBP2 GTF3C4 ST3GAL3 GCFC2 PLCB1 TTBK2 ARVCF RNF126 ABCC5 ZNF180 ANAPC5 CCDC25 PDZRN3 TRIM9 ARHGEF40 COX20 MYCBP2 IQUB BET1 PRXL2A EXOC7 RAP1GAP LDAH TTC16 LSR CHTOP MCF2L UBAC2 ANLN GRIA3 DOK4 EDIL3 UBE2D3 EPHB3 KANK2 HSPA4L RBSN PRPSAP1 INF2 ANKRD12 EIPR1 RCN3 NFXL1 ALG11 MIB2 UBE2V2 CHTF8 DAB1 ZNF385A EIF4A2 MAPK8IP3 AHSA1 CELF5 SLC35H1 SLC10A5 KLHL18 PRR29 DENND6B SLC6A7 CDK5 TOP2B RAB3D PHC2 ACSL6 DMD MMP16 ARFRP1 COPE MYT1L IPO4 PPP2R3A SLC45A2 MBD3 GRM5 IQCB1 DRAP1 RBM10 EHBP1 PRKAR1B SRCIN1 CHL1 JMJD4 GRIA1 MKNK1 TMBIM1 TRIT1 SLC8A2 DTYMK ATP8A1 DYNC2LI1 RALYL RPUSD4 MGLL MDM2 PRMT7 CBS PHF3 ATRAID NARS1 ADAM22 TMEM145 SH2D6 DCXR MAPT PPP6C HASPIN FANCL SWI5 AARSD1 SPARCL1 MMP24 KHDRBS3 PSD RTN1 AJAP1 SUPT20H CDR2 RBM15 NIT2 PXYLP1 KMT2E BACE1 DOCK6 MARCHF1 SRSF10 ICAM5 DNMT3A KDM4A BMAL1 TMEM132D TTR STPG1 HNRNPM SAMD12 CTIF ST6GALNAC6 UVSSA SCAI ITPR1 POLR1F ADGRF5 SRC PLPPR4 PICALM SNAPC1 PTGIS GRIK4 TMEM129 CD47 AP1B1 RBCK1 FBXO25 NTAQ1 FAM135A GMCL1 APBB1 CLK2 PROCA1 AP1AR LDB1 CTU1 MBP MGAT4A MTMR2 ITGB8 PLS1 CAB39L MRPS18A TRPC4 ITGB2 NFATC4 SYT1 SEPTIN9 GABRA2 LASP1 SLC8A3 TMEM214 RIDA DBX2 REPS2 RNFT1 NEK1 NR4A2 PHF1 HNRNPDL NCAN NDST3 SP3 OSBPL5 ADORA1 PAPSS1 PTBP2 TDP2 AGO1 MED12 HSPBP1 FSTL4 MC1R SHF CPEB3 MTMR1 POLR2I ERMARD WASHC5 HMBS ERCC8 TGFBR1 PRKCSH DROSHA PEG3 PRXL2C AKT3 STRN RNF13 HSF4 LRRC45 TNKS2 ATP2B1 ANKRD13C SCN1A ZC3H13 SOCS2 INPP5J RPE65 UBXN11 SLCO1A2 FBXL3 RNF216 ALKBH6 LGALS8 DNER ARHGEF10 SVOP DMAP1 UMPS GRIN2A RGL1 SPTSSB RBFOX2 CHST1 CRHR1 KLHL28 FAM117A USP6NL NBN SPAST GPAT4 PKIG PPP1R8 MLIP OCIAD1 SPRYD3 PODN SNX2 DLG5 HYLS1 SLC39A9 WDR27 CGNL1 SMOX RABGEF1 GARNL3 HDAC4 RMDN3 CHMP3 RBM11 IFI27L1 PHF20 CNOT2 CDYL2 CHKA AURKAIP1 GIPC2 CACNA2D2 FBXL6 ISM2 CELF1 ZNF606 DMTF1 MICU3 NNT CUL1 KLHDC3 CIAO2B ZZEF1 SF3B1 STX8 ST3GAL4 FAT1 HYCC2 RIC1 GABRA6 MED13 RHEB SLC10A3 ANO5 LMO7 MIEN1 PFKL MGAT5 PHKB ATP10A CX3CL1 RASIP1 RPS25 MAD2L2 CARD19 MSH6 ACSF3 STAG2 SH3GL2 PXK TAF1B MYO1B CHD2 DDHD1 ARPC1A SPCS1 ARHGEF12 SLTM UTP15 AMFR ST8SIA5 KCTD20 SLMAP HS3ST4 SHISA7 ABITRAM SNAP25 SULF1 RTN4 MRPS34 TRIP12 PLEKHA6 USP31 ACAA1 MSRA FBXO15 DUS3L PHF21A IFT20 MVB12B GLG1 JAKMIP2 GOLGA5 CSRP1 ACD FRMD6 CDC42SE2 TLE3 EIF3L RIC8B SMARCD3 CNTN2 CA3 HIKESHI FHAD1 PUS7 ADCK5 CDAN1 TCERG1L PTPRT EIF3H GMPPA COMMD2 GIMAP8 DPF2 YTHDF3 PGGT1B PRPF38B GALNT17 SLC19A2 SCAPER AMPH CASTOR2 ADSS1 ZNF638 NR1D2 NFASC RIPOR1 CDH10 ANKMY1 EXOSC7 SORBS1 PLOD3 RUNX2 PCLO PCMTD1 FAAH GLYR1 ITSN1 CALCOCO2 CEP120 MTRR UNC13B KIFC3 TMEM229B RAB31 PTGES2 ZNF283 SIRT5 CIT CP PTCH2 DUS2 MEAF6 FBXO6 NEIL2 ALS2 ELP5 CZIB PIP4K2A MORC2 APEH GTPBP3 GRAMD4 EPHX1 GSTM1 LANCL2 REPS1 RNF146 ALDH4A1 RSAD1 PDIA6 MINDY3 MSL1 AZIN2 DAPK1 NAV3 MAG JMJD1C BIN1 WDFY3 SLC4A4 ADGRL2 PHF20L1 SSH3 USP19 SEH1L UNC80 GPX8 SNX15 NEDD4L SYNJ1 RNF181 MACROD1 RHBDF1 COL7A1 CASP3 MRPL54 FRMD5 ARFGAP1 METTL25 SLC35A1 GDAP1L1 ZNF548 CTBP1 HYAL1 COL27A1 GDPD5 MFF TARBP1 DNPEP KLHDC10 KCNK10 DPH1 SUPT7L ST8SIA3 HNRNPD MIER2 TANC2 ADCY8 WSCD1 DPY19L4 ZDHHC1 TSC22D4 SLC25A48 BLTP3B LRRC8B RASGEF1A PCNP RFC3 KIF22 NUDT3 COL9A2 ATF6 SYVN1 MED10 IQGAP1 WHR1 FBRSL1 PARD3 ARHGEF10L RELL2 QKI TOX4 SPHKAP ALDH5A1 BACC1 PAPOLA YIPF1 CAPN10 MZT2B MTDH PLPPR5 FRRS1L SGMS1 PIP4P1 LZTS1 PLPPR1 SFI1 SH3KBP1 LSM14B KIF5A ARIH1 TIRAP WDR59 COG1 CNPY2 ETHE1 ABLIM3 EGLN2 SSR1 RABGAP1 HP1BP3 PLCB4 FBXW11 OARD1 EOLA1 OPA1 NYAP1 DNAJC6 PLP1 CDK19 RAP1GAP2 JAM2 TBCE BRD8 PARK7 TOR1B CHRND NIPSNAP2 OGA KDM1A CHD6 HDAC5 SPICE1 SRSF2 ACSBG1 LCOR TDRKH DLG1 LDB2 POLRMT DCAF15 PTDSS2 MAPK8IP2 XPO4 ALDH6A1 VEGFB SMAD2 SLC4A3 ERICH2 PRPF40B ST3GAL1 EFCAB7 PPP2R1B WDTC1 ZKSCAN5 GSG1L SH3GLB2 CTBP2 SLC25A40 RNF130 MFSD12 COBLL1 HIF3A NUMB RPL19 INCENP ELP3 KIF21A PLEKHA5 SS18 CITED1 FLAD1 PPP1R7 PCM1 SLC66A1 BMERB1 SNX25 ADAM17 B3GALT1 ACAP2 AGA CYRIA JOSD1 AKAP8L APC2 HNRNPH3 TESK2 GAS7 ACP1 DHDDS RPS10 NOC2L PEX14 TRMO RAB21 ARRDC2 PTPN9 TPT1 PIAS4 MAST4 ACCS TENM1 DGKG PEAK1 NTRK3 HIGD1A THRA ZMYND11 SH2B1 SGIP1 TMEM141 GMDS RALGAPB NT5M NADK PDXK OPLAH FBXO7 NDUFS6 NTNG1 ACAD9 AMY2A OGDHL GLRA2 CHKB LRRFIP1 PRRT3 FGD6 CHD3 GABBR1 TBC1D4 RABEP1 DNAJC12 ABI1 PHKG2 USP5 ACTR3B ILDR2 MON2 DYRK1A PEX6 FAM107A NDST4 WRNIP1 CAMK1G KMT5B PCGF3 SUPT5H MAPK10 ZNF782 PSME3IP1 MINK1 KDM8 EIF4G1 HERC1 MEGF10 B4GALNT4 SLC41A3 PBX1 MRPL35 RBBP7 ACOX1 HYOU1 SLITRK2 DOP1A SUV39H2 CBX7 RCOR3 WDR93 HNRNPC KMT2C TTC3 DOCK3 CCNL1 TSC22D1 GPD2 GABRG2 GNB1L HSDL1 RNASEH2B XRCC5 TMEM255A MICU1 EPB41L3 PAN2 GTF2A2 RBM24 NIT1 ANKRD23 TTC39B TREX2 ATP2B4 OPHN1 FAM168B SAXO2 NCSTN PTPRD DCAF11 SEPTIN3 IMPDH2 RBPJ DHX9 LRFN5 CBLN2 USP15 ABI2 BTRC SCUBE1 AMDHD2 GDPD1 NDUFAF6 DYRK4 TBL1XR1 LOXL1 JADE2 TAC1 FHOD3 AFF2 DLG2 RGS7 RAB15 ZNF2 HOOK2 IDH3B RUVBL1 P4HA3 NALCN PCED1A GTF2I ATF1 KAT6A SAMD8 ZNF484 PUS3 RPS2 PPP2CB PSAP CASK TMEM50B CYTH3 GMPPB SHTN1 CRACDL ATRX CLPB TRB BLOC1S6 ACAP3 SUSD4 GRIPAP1 CKB FNBP1 DNAJA3 MAN2C1 SLC37A1 ANO4 ELP1 DUS1L BEGAIN SENP2 ILK LDHD NTHL1 UBE2H ARMC1 PIH1D1 DBN1 LZTR1 FUBP3 ANKRD44 UST OSBPL11 UBA1 TP53BP1 PLD2 COPS8 VIPR1 MAP4 CTU2 WIPF3 TIAM2 TUT1 PGS1 SYNE1 ABCG4 PLOD1 TFDP2 SAFB2 ZNF532 XPOT APP PRR5L RFK FAM185A FAM135B DCLK2 ZNF33A TMEM39B KLHL11 OBSL1 TARS2 MRPS5 TRIM13 ABRACL EML3 RAP1GDS1 CACFD1 RNF123 LRP12 NKTR ERC2 COASY SH3PXD2A HDLBP FAXC PI4KB CACNA1B L1CAM NEDD4 JAKMIP3 FAR1 MBD4 TCEAL9 BTBD3 KLC4 CAMK1 NR3C1 NOL4 PANK2 SCLY UBE2Q2 PIAS2 STAMBPL1 PDILT NSMCE2 KARS1 CLCC1 ENAH KDSR NREP ZUP1 FCHO1 OPRL1 KRAS CEP126 RCAN3 APBB2 RAPGEF5 TBC1D1 R3HDM4 SYT16 SYNM TPP2 ERBIN PCBP4 ABLIM1 SBF2 VEGFA RGL2 PAK3 POC5 ZNF165 FAM20B BBS12 TSNAXIP1 PPP2R5C BTF3L4 FKBP1A SLC25A36 EMC9 NELL1 TPCN2 TXLNA NUP210 MTG2 FBXO44 ARPP21 TMEM120B UCHL5 RPS4X TSPOAP1 CRIM1 DHPS ATR FTO LRRC74B DPF1 SPATA9 HTR4 ADAP1 CDK20 UNC13A DRP2 ARHGAP33 MYH10 LRRC43 AVPI1 APC PLK5 TIGD5 LRRFIP2 MED14 RSRP1 DAPK3 TBC1D14 CDPF1 IFTAP TEX22 BPTF ILF3 GRK5 UBR3 EPHA10 UBE2E2 ANK3 TNNT1 SARNP DENND1A NT5C2 WASF3 RIMS1 PAMR1 SORL1 SOCS7 ZMYM3 CEP295 SMAD5 EPHB6 ATN1 CYRIB TMEM59 CPEB1 MLLT10 BBX DIO2 CEP95 QTRT1 RHBDD1 INPP4B GALNT12 KATNAL1 MAP3K12 TAP2 NLRX1 GMPR NCOA3 IZUMO4 SETD6 MAPK3 CD63 SAT2 TM2D1 ELMO2 ATP1B3 NDUFA11 FBXO41 MSH3 AUTS2 FNTA NCALD SDCCAG8 FRMPD1 OSER1 FNBP1L ZNF213 SSBP2 RAB2A LCMT1 SPPL2B TSEN34 DIP2B PAK5 PPHLN1 NKAIN2 SYNJ2BP PAIP1 CNBP FDPS MPZL1 RBAK AP3D1 PACSIN3 TLK2 CCDC82 LIN54 DKK3 FOXRED1 MMD2 TNPO1 LGALS1 MICAL2 SYT5 PRMT8 CCDC93 SGCE PTPN13 UNC45B TRMT9B PPP1R12A PDE4DIP SLC25A39 GPR37L1 CCDC184 CADM1 DDHD2 SLC13A3 SV2B MOCS2 RAPGEFL1 ADPGK NRBP2 AFTPH RASGRF2 CXADR PPP1R3F NCAPH2 PRSS16 EPHA5 ERCC3 PIGL ACTN4 SH2D3A USP34 NRXN2 GYG2 NANS ZFAND2B MORC4 FAM168A TIAM1 FSTL5 BNIP1 RAB26 PRPF39 CAMK2D UROD BORCS8 CYB5A TRUB2 TCEA1 BEND5 STXBP5 SUMF2 AK4 UBA52 EMG1 PAXX GNAI2 TRNT1 STXBP5L GIGYF1 FANCE SHANK1 PHF14 ATXN7 IMMT ATXN1L PPP6R3 PPP1R9A UBTF PLXNB1 DELE1 ANKRD6 GRK4 ZRANB1 RHOBTB2 LIN7A MLLT6 HPS3 NIN ACADVL PPP4R3B SRRM2 LSM1 BLTP2 PUS7L CREBRF NELFB ASS1 ANKRD52 SLC24A2 PDP1 TTC13 PIGX PACSIN1 YWHAZ NDRG4 KLK8 ITPKC FMNL2 GAREM1 CDIP1 ARL6IP4 SEC11A SPTBN4 SNCAIP PUF60 SMG6 ARHGAP26 TRIM3 NPRL2 USP20 AKAP11 MKRN1 MAP2 SCN2A PAM RUSF1 FGF1 RPS6KB2 SLC24A4 ZNF132 FAM3C

Column: peerj-11-15231-s010.xlsx-DEGs_and_DSGs-Brain-overlapped_DEGs_and_DSGs
Genes (692): RPL38 EXOC6B ZNF575 TMEM63B ZSWIM3 TPM2 SDHC PSMB3 CNNM1 SPNS2 OGT BSDC1 SBF1 ZNF566 SLC5A6 RBFOX3 SLC39A3 AMPD2 NDFIP1 OPALIN AKT2 CARMIL1 CCNT2 BAG6 ZC3H7B SHANK3 BRINP1 ZZZ3 WAC TXNL4A HNRNPA2B1 EPB41L1 SERINC1 PC NFIB TMEM108 PRPF18 CACNA2D1 PHF12 CLK4 TSC2 PIGU GRIN1 MEF2D ADCY2 ACHE AP3S1 SLC22A5 HIPK2 TFG SLC17A7 SLC35F5 PPP1R9B MXRA7 NACC2 BOP1 HCFC1 TM2D3 NEO1 ANK2 ARFIP2 IQSEC3 CUL4A RYR1 GPR158 ARMC8 CABIN1 FGFR2 ATP6V1H GOLT1B AOPEP NECAB1 ATPSCKMT GFRA2 APLP1 NPDC1 BCAS1 NAP1L4 SH3BP5 RTN3 ABHD10 TASOR2 HIPK1 LPCAT4 NCKAP1 TUBA8 TMEM67 SPIN1 AGAP3 PDE6B GSTA4 NTM ABCA3 LENG8 MTX3 CMAS GPRASP3 CERS4 DMWD USP16 PDE1C DTX1 KLHL36 CIZ1 MADD TMEM158 TCN2 TMOD1 MTSS2 SORD PQBP1 NUDT14 NDRG2 SLC44A1 ARID1B MARCHF7 RMDN1 RELT IRAK1 KCNT2 FASN EIF3C DCTN1 ATP2B2 KIF1A MLX ZFYVE16 RWDD3 SYT7 PREPL RANBP3 ASTN2 ARHGAP39 HMGN3 PTGDS MAP1A GGPS1 COMMD7 TYW5 FXYD6 PTPRN2 EIF4B ZNF410 KIFC2 DPP6 XPO6 ASH1L DENR ATP13A2 BRPF3 MRPL23 DDX17 ANKRD46 DPCD ARMC5 PKP4 PLEKHM2 GRM7 OCEL1 MAPK11 LARGE1 ADGRL1 ABCA7 ATXN7L2 ATAD1 DLGAP1 MPHOSPH6 SGSM1 VANGL2 DNAJB14 SORBS3 GOLM2 KCNT1 P4HTM SLC2A11 PPP3CB C2CD2L NDUFV3 CEP170B KCTD1 TUBB4A PHF6 GALE TMEM183A POP5 MED27 GGCX CCNI RANBP9 DDX39B APBA1 ATAT1 CIC EIF4H CPSF6 PSMB7 PLPPR2 GOLGA2 HTRA2 NCDN PPP4R4 MISP SUGP2 IARS1 NRXN1 ZDHHC20 PCBD2 CCDC9B TPP1 ELOF1 PTPRS UBC FAM13C EVI5 PSMF1 ABCC8 YME1L1 SAE1 TUSC3 TRIM46 PABPN1 AP1G2 USP54 MTA1 CTNND2 MLF2 PPP6R2 LRRC8A HUWE1 SLC1A2 SDF4 KIRREL3 LRP1 HACD2 IQSEC1 ATP6V0B PPP1R1B STX16 ANKH MCFD2 ARHGAP21 SKIC2 MBNL1 ATP5PD POLR2E PSMA2 PPFIA3 LY6H EHMT2 PLPP1 ILRUN ATP5ME PDK2 TMEM14C ERMP1 JUP WDR17 USP11 GPAT3 TRAM1 KLC2 WTAP NLGN3 TNRC6B ERI3 APBB3 CLASP1 TMEM62 UBB SFXN5 ATP6V1C1 ELF2 CNTRL EPS15 AGAP1 CCM2 PARP11 SLC38A7 FLOT2 GABRA3 PYM1 NCOA6 SLC27A5 CLTC ANKHD1 PAN3 ANKRD10 CSRNP2 MYH14 GRID1 VEZT GATD1 TMEM8B FOXP1 PFDN1 RPP30 NRXN3 FADS2 BRD4 CAMK2A PRICKLE4 HNRNPK RNF38 GPM6A RIMKLB FBXL2 LAS1L PRKCZ BCAR1 PTPA EDC4 SRSF11 SLC6A9 CA9 ATP2B3 RASSF4 HNRNPH1 PCNX4 ATF6B FNBP4 VPS50 KCNIP2 SIRT2 ARL3 LUC7L R3HDM2 PTMS RHOA STOX1 NAE1 NRGN NSMF PRP4K ITPA RTCA SS18L1 BCAT1 IFI27 ANKS1B DNM1L C1orf35 ASTN1 HMGXB3 VPS26C ORC3 FN3K FAHD2A DCAF5 PNP DGAT1 GPR155 GTF2E1 MAP1S AIG1 FOXJ3 ZER1 MFSD11 DIXDC1 PPP2R2B HK1 FYN CORO2B MIEF1 DAGLA SMARCA4 ZNF593 SPARC TTC7B SH3BGRL MRPL48 DGCR2 GPS1 KLC1 RETREG3 RNPS1 CCDC88A SCAP SAMD4B GMFG CYCS SUN1 ZBED6 RALGDS TPM3 PPP6R1 MEIS2 REEP6 MYO3A AHDC1 HPCA BEND6 MYRIP PLAA ZNF335 ENTREP2 PIGT SEPTIN5 STIM1 TSPAN7 SRSF5 CALY LYNX1 TMEM59L RBBP5 CUX1 PSMG1 VWA7 PATL1 KNDC1 POLR2F SLC25A10 ELFN2 SNCA MBNL2 TRAPPC4 PPP1R1A TFR2 NLE1 FLNB FAM193B WIZ DVL1 SUMO2 IDH3G TAF9 MARK2 FAM53A RCN2 RWDD1 GRINA MYADM ZFP90 AMZ2 ZNF276 RAB40C PAFAH1B1 MMS19 E2F4 ATP11C ITGA2B ACTN2 AIP QPCT PPCDC PALM2AKAP2 SH3BP5L EPHB1 AUH NCAM1 RBM12 PALS1 TRIM68 GFRA1 IGSF21 INTS10 DLG4 ATXN2 RPL34 CLVS1 DAG1 RAB18 MBIP PKIA STXBP1 RTN4IP1 SLC4A7 ATP6V1D LSM14A NOLC1 SPAG9 UNC5A RTTN PCYOX1 TMEM259 POLR1H PEX11B NDUFAF4 ARHGAP5 WNK2 CRCP HNRNPLL CREG1 SCG5 NXF1 ALDH3B1 FAM162A PIP4K2B CLIP3 SYS1 ZMIZ1 CNEP1R1 GNAS CORO6 ELMO1 RPL22L1 EXOC2 PKD2L1 TMEM175 RNLS SCARB1 LINGO1 PIGF PRKCG LYRM7 ACOT4 KCNN1 SLCO3A1 VAC14 INTS8 LUC7L3 NCOA1 SPACA6 SMC6 DNAJB5 SGTA FASTK CELF2 YKT6 HSD3B7 MRPL52 REEP2 TTC14 POGLUT1 ZNF142 RASGEF1C GSK3B SNAP91 UBE2Z MYO18A SEC31B DRC8 GPR137C FBH1 ZPBP CCNL2 TSTD3P GABBR2 STX3 CAMTA1 LRRC40 CENATAC PIP5K1C LMO4 TENM2 TLE5 PRDX5 PPIB WARS1 RIMS2 CAMK2B UHRF2 ATG2B ZNF706 RBM45 DSCAML1 SEZ6 PRDM8 CLIP2 ADGRB2 SUOX CAMTA2 PLPP4 COX10 DLGAP4 ZSCAN4 SNRNP70 MTA3 ZNRD2 MLH1 EIF5A SLC35B3 TMEM18 CELF4 HERC3 GLT1D1 DNM1 ZDHHC16 COMMD3 MFN1 GLMN SERINC5 FHIP2B NFIX AJM1 PLEC DEDD2 EML5 TMEM94 GNB1 NDUFB6 TSR2 FAXDC2 REEP5 RBM26 HNRNPA1 REX1BD ZNF23 VRK3 B4GALNT1 SAMTOR VPS13A PLD3 CYFIP2 AP2M1 PCDHGC4 ADGRL3 ETV1 SLC22A17 RPS8 SLC19A1 SHISA6 SHISA5 STK11 CYP46A1 CCNT1 TMEM208 RPH3A ZNF655 ARL6IP5 TP53INP2 SNX14 KAT2B SRPK2 TRAPPC11 FDX1 LRRC56 BCL9L KLHL3 ZRSR2 SLC4A10 PCYT1B TCF7L2 ZBTB18 ARHGEF11 MPPE1 TMEM17 FADS1 SLC39A10 GDI1 PKM OSBPL8 STK32A LY6E SNRPN PITPNM1 METAP1D ULK3 FBXL16 PJA2 TALDO1 UGP2 TRA2A WDR19 MRPL4 UBAP2L TCEAL3 SLC24A3 PPP1R11 FYRD1 DPM2 SIK3 EMSY OSBPL2 UBN1 PSMB1 COPS7A SCMH1 PHF21B MAP2K7 EIF4A1 TIMP4 MATN2 ALG9 HEPACAM PPFIA1 GRAMD1B GUK1 CTNNA2 TP53I11 VDAC1 GPT TYW3 TMEM121 MAPRE2 MLLT1 RHBDD3 CRTC1 ZMIZ2 ARMCX4 CACNA1G PLXNC1 SCD5

Column: peerj-11-15231-s010.xlsx-DEGs_and_DSGs-Liver-only_DEGs_2027
Genes (1968): MACROD1 TM4SF20 DAZAP2 SH3YL1 CYLD PTPN1 POMGNT2 CHPF MOGAT1 PRDM4 CARM1 MEF2A FDX1 SPEG MRPS6 ZNF283 WAC OLFM4 HHIPL2 MT-ND6 ZDHHC5 IL1R1 PADI4 USP24 PTS SAMD15 ZNF624 ATP8A2 BROX ZNF383 REG4 LRP1 HMGXB3 DDX3Y CHST4 CEP76 GMFB YEATS2 MRPL27 GNAO1 GPAT4 DNAH11 PRKN IL18R1 MRPL23 AGBL3 SMIM20 WFDC1 TIMM17A DISP2 TSHZ3 DMAC1 ZNF275 UQCR10 MECR GIT1 STK10 ADAMTSL1 CLUH ORAI2 ZNF565 SCAF4 SYMPK MGARP ALPK2 SLC45A4 ZNF783 ADM2 MXI1 MED21 SEC31B RTKN2 GBA3 ATP7A SIK3 SUMO1 GAPT CMTM8 PPP2R5D EPS8L2 SELENBP1 MID2 STRIP2 RAP1GAP ADAMTS9 TRIOBP DEPP1 GLRX5 PBDC1 NOS3 RPL7 SELENOP NTN1 EFTUD2 DENND5A SHANK1 SLC39A1 RNF187 PTMS FOXN3 SPHK1 DLEC1 TOP1 RNASEK BMX AKAP13 MELK FAIM2 SLC44A4 PATL2 PAQR5 ANGPT2 MUC17 CXCL2 ZWILCH CTNNA3 RPL3L ADORA1 ERICH4 GALK1 ZBTB8A TJAP1 DDIT4 NFATC4 DZIP3 CCDC107 HMGCS2 CTSA CFAP43 CTXND1 PWWP2B CREM TARS2 IER3 MYH10 YAE1 CLCN1 NDUFB11 DYRK4 ARMH4 SLC12A6 SLC15A1 COXFA4L3 UQCC6 FOSL1 BCL9L TICAM1 MSI1 FOLR2 UCP1 RPL29 CCND1 MRPS18C PFN3 YPEL5 LAD1 RACK1 AMIGO2 FST CCR1 EIF3M ADAM11 SARM1 PLA2G12B TMEM101 NSMCE4A DEF6 ZBED5 XPNPEP2 TRMT112 JAK2 PLXNB2 ERP29 WSCD2 CLEC16A NDUFB1 SUSD4 SYCE1 THOC6 CPEB4 HACD3 FEZ1 ELF1 HYCC2 ZZEF1 SI PTPRJ ABHD10 NUDT5 ATG5 ARHGAP25 WDR97 ARHGAP35 PLEKHM2 CREBBP PHF2 RPL18A TRAT1 ABCA1 SNRPF RBP1 PRKAG3 EEF2 INAVA MYBPC2 CHERP PANK2 TRAPPC2L RTN3 COQ6 ATPSCKMT COL7A1 MAGOHB NUF2 IFT25 DPT SURF1 RUNX3 IL27RA NME7 BTG2 RPS15 SMAP2 FBXO2 TICRR TMEM184B EPHB3 PSD3 RPL13 MGST3 COX14 SRCAP NEFH NUP98 SUSD2 TMEM125 CSF1R DERA ITPRIP BEX4 SLC12A8 PLCB1 RPAIN TCF20 TMEM67 ARIH2 PRELID2 TSPO EMSY SAMHD1 SULF2 CCL25 INTS1 BTK MEX3D SPR CCDC27 HIBCH TJP1 L3MBTL1 TPX2 DUSP4 TRAF4 TMEM54 MPZ UBE2Z DYNLL2 SEPSECS PROB1 SRCIN1 NEFM RPS7 SNAP25 EIF5A MAMDC2 KLRF2 RBPJ TMEM218 STPG1 BCL11B CLMN CD244 GADD45G SELENOM PFDN1 MUC4 MSN SLC12A5 RPS8 CCR2 CACNA1S GNB5 NAV3 ARL11 CLYBL ZNF567 OIP5 PPM1G KCTD10 KMT2C STX2 RTN4IP1 CEMIP2 MYH1 ZCCHC14 PAFAH1B2 ERICH3 SLC23A2 ATP2C1 ANGPTL4 MRPL2 RAB12 DSC1 IGFBP1 PEDS1 MRPS33 SERPINA12 TSC22D2 MTHFD2 ZBTB38 LRP10 CHURC1 NDUFB2 BDP1 CDX4 TUBB3 ADRA2A HCST ZNF584 TMPRSS7 TMEM63B PRDX6 FDX2 TJP3 C4BPB GFRA4 SCN2A TXN DTD1 TST SLC25A33 ART4 CIBAR1 FAABTP TMED1 XPO6 UCHL3 FOXK2 NDUFA8 DUSP16 PSMB5 ZSWIM8 ZBTB32 PPARD FRAS1 STOML1 GPR183 RPS10 DTX2 FBXO10 PANX1 RHOBTB3 HES6 MCM10 TESC IQANK1 PEBP1 CFTR LHFPL2 BCL9 PAXIP1 SLC6A17 DCLK3 SNED1 TMEM126A NR0B2 DUSP1 MVP SGSM2 PER3 FMN1 PRKD1 CACNG8 SGO2 CRKL CNTN1 VPS26C NEU4 ZNF354A GTSF1 TAOK1 STK40 RPL36 EP300 CHD8 GOLT1A RHPN1 MTHFD2L DVL3 TNIP1 ACVR1B F13A1 CD3G PLEKHG1 SOCS3 TRAF5 CCDC9 PMEL IL13RA2 ACSF2 TRIM63 CPAP IGSF9B ZNF227 FLVCR1 ERG28 PSMC6 CUTA RPS12 BUB1 MARK1 ASB16 SLC17A7 KDM3B TM4SF4 RELB ULK3 TAB1 MELTF PDZD9 SENP2 FBXO34 SMG7 ATF7IP VMA12 CYSLTR1 ENPP7 CREG1 DIO2 ARID2 OXSM SH2D1B GCNT3 OTUD7B SRI BLOC1S2 MT-CO3 CTRB1 MAP1B ZBTB10 ZNF568 COMMD3 OSR1 ZRANB1 PDE4B JAK1 MBD3 TMEM60 BCL7B ZNF609 PELI1 CKS2 SPINK4 CRACR2A SPC25 PRSS36 SBNO2 THRSP UBTD1 PXYLP1 GZMK SPESP1 IFT27 SPCS2 HTRA2 PEX11B TBX19 FN3K FOXL3 ZNF521 CADM3 GPRC5A RPS29 RPSA SPC24 ATG16L2 PER1 USP31 CYB5B PABPC1 PVR ATP5F1A P2RY8 FAM78B COLGALT2 EBP SLC34A1 SCEL HEATR4 UQCRFS1 MIX23 TMEM50A ZSWIM4 DCK ATP10A CARD11 NGLY1 NR1I2 ADGRE5 UQCRQ ATP13A1 COL17A1 SLAMF7 ZFP91 OCEL1 NR4A1 IL10 FAM204A NDUFC2 LSS CDYL PEX3 ZNF23 LYPLAL1 PABPN1 FBXL16 PNISR SCG2 COL5A2 FGF23 VBP1 MAST4 UBD SERPING1 ALOX5AP RPS27L GRIN1 NTRK3 LECT2 NAPA NDUFA7 NCKIPSD KRTAP29-1 PSMB6 ZIC1 CCDC152 RPL35 RAB14 NTPCR CETN1 PPP1R14A NFKB2 SEM1 ITPA FOXO3 FMO5 GPA33 CYP8B1 TEFM UQCC2 SHB CEACAM1 GABRA3 TAF15 HMGB2 MRPL42 TNFRSF1B ZNF226 SLC25A3 COX7A2L REPS2 KMT5B SLC4A3 SLC2A11 SDR42E1 MTUS2 CLCN2 ZRANB2 RTP4 CD40 INPP5D ATP5MF USP53 CADPS ATG10 WDR1 INO80 SYCP2 HS3ST1 IGBP1 HLA-DMA SNTB1 FRZB DSE ATP5MC1 FBXO11 FABP5 RPL38 JRKL SRRD ZFHX4 DYNLT2 NEDD8 OTUD6B SPECC1L PEG10 FAM32A COQ2 PF4 FAAP20 DUSP6 SNAP23 TRAPPC6A AFP VWA3A PDILT NID2 SYT13 RC3H1 ZIC2 ZNF236 ARL6 ANK3 MCEE FAM168B TTC9 TMEM160 COPG2 PDLIM3 BORCS7 MBOAT1 POP5 SLC24A5 MMAB COPS5 RPL18 SPON2 ZNF256 NFATC3 ART1 TMEM25 INPP5F STMN2 CPQ SMIM30 EXTL2 PPM1K IMMP1L STRN DUSP8 POLE4 BRAT1 TYK2 SLC7A1 CLTRN ATP5MG RBPMS2 AKR1A1 TMCC3 SDC1 DNASE2 PFDN5 JPH2 PPP1R15A RPL23A DHX33 ZMIZ1 PTPRE LPIN3 TPP1 CDH5 ZFP36 ACTN4 ATG14 ZEB2 RFESD SPRY4 ZNF470 WAPL COQ5 DENND4A TAB2 STYXL1 CD163 KIF15 HDHD3 GNG5 GIMAP5 DRC4 CAMSAP2 GSDME CSKMT CLNK LAMC2 ZPBP FGFR4 EFCAB11 TOMM5 MRPL3 ZNF689 AGR2 LMOD1 TAF1B ZSWIM7 PRR15L SERPINB2 SPA17 ATP5F1E RPS17 PDE6G ATP23 SLC25A35 TRAPPC4 SERPINB10 UGP2 SMAD1 EFNA3 PNMA8A NDUFB10 CHL1 ANKRD23 JCAD WDR41 DIPK1A DEFB1 SESN3 METAP1D FAM228B GLI2 FOSL2 NSDHL FER1L5 TRIM66 MT-ND1 PCMTD2 NR4A2 COX7B BCO2 SELENOF ARID1A TRIP13 ZNF34 LITAFD RASGEF1B MOXD1 SATB2 TPR NPTXR ATP5ME LOX YBX2 SLC38A2 PHPT1 NME2 MPHOSPH6 RPL23 MAPK4 VKORC1 SIN3A EIF1AY APOC4 CCDC85A EFCAB3 CDK10 SAP130 C2CD4A PFDN4 GOLT1B MGST2 SOX17 CGAS ACOD1 DSG3 PTER P3H4 CMC1 KIRREL3 EFNA2 MEP1A NOTCH2 SLC60A1 TRAPPC13 PAIP2B SLC35B3 CCDC181 MED30 TIGIT MAB21L3 KIF3C RPS9 NDUFAF5 NEU2 SDC4 ZNF564 ACTB GRAP2 ATP5MK PLB1 ATF3 ATG2A LSM3 PRSS21 IQSEC3 PRKAR1A IER5L RELL1 HDAC4 COX16 SYN1 MRPL34 RAB5IF ARL4D CCNC MRPL21 PPRC1 PLIN2 RUNDC3A SP140L HPF1 UCHL1 TBC1D9 TBC1D20 NRSN1 ZDHHC11B HIPK2 CLUL1 WNT2 CDK5RAP3 TBC1D19 FAM187B MAPK10 PPP1R3B APC TNRC6C RPS3 TNRC6B CCDC121 ZNF217 ZNF333 NDUFA2 SLC51B PRR36 SH2D3A GALE TOR1AIP1 BLTP1 HIVEP2 NFIA KRT20 KIF21A LRRN3 PLIN5 RBM27 NSA2 CNOT1 HMBOX1 ATL1 SPINK1 NDUFB4 PDSS1 ACSL6 RPS27A GATAD2A MIEF2 RFLNA STX12 INA SAG MYH9 PLA2G5 EXOSC8 RPL26 JSRP1 MED12L BPIFC SGMS2 MAPKAPK2 PAAF1 KIF16B RFXAP SOWAHA ZFAND5 FLT3 RAB7A MAP1LC3B TUBA1C RNASET2 CYP51A1 SDC3 KLF4 EPB41 NLRC3 SRGAP3 CDC20 ZNF345 AMZ2 RPL35A PTPRR COPS9 BCS1L FBXO44 CERS4 PEAK1 IQGAP1 EGFR ZNF658 JPT1 GABBR2 MUC13 COX15 MROH1 CENPM KCNC4 GRK1 ZNF500 STX1B ARHGAP1 AKIRIN2 TMEM147 RASSF2 CSK NDUFB5 LBR SCGB3A1 CCDC39 PPCDC AGMAT ZFR AMPD2 TP53INP2 ATP6V1F IHH FAT2 SPP2 ELMOD1 ANKRD52 LAMTOR4 ERC1 TBC1D7 EPS8L3 FTCDNL1 HINT1 AK1 ETFB SECISBP2L ARMCX5 FOXO1 HEBP2 PLN CBL ALDH2 GTF2IRD1 LRRK2 IRS2 GLIPR1 NAE1 MED4 RIOK2 HECW1 BAP1 NEDD9 SLC25A25 CD22 RPL17 AMN ZAP70 EEPD1 ZNF574 PSMA7 RPS2 TFF2 UBE2QL1 PANX2 GLP1R SOCS7 SIK2 NAT1 GRK2 RPS23 RPL11 GAB2 POLE NGEF MT-ND4 FAM107B SOX8 NFAM1 RPS27 NADSYN1 FGR CHSY1 MICOS10 RAD1 ZXDB TSPAN15 SMCO4 LIMD1 VCL AP2S1 STAT4 SLC41A1 TAF11 NFKBIA PLGRKT ELMO1 TBCA RSPO2 COX7A1 SEMA4F EFNA5 NDUFA6 MYL6 LEPR HMGN5 CMIP JUN NF1 HDAC3 ETFA FPGT SREBF2 KIF13B UPRT ZFP57 TMPRSS15 SLC6A7 TFCP2L1 DIXDC1 LIPT1 FKBP3 SLC4A10 PRDX4 FBLN7 HNRNPH1 BRPF3 SEMA3B PFDN6 CCDC92 MAPK1IP1L FAM135A LMTK1 RBFOX1 ZNF185 MRPL39 TNNT2 GASK1A PAQR7 SNX29 PPP1R10 PEX12 PRICKLE2 TAAR1 MRPL9 MAIP1 GMNN ATP5MJ UNC50 CD19 SPTSSA MRPL47 FERMT1 SASS6 AFF1 SPATA6L HK3 TYRO3 CCDC28A NTN4 RBM45 BDKRB2 RHOB MYOM1 ZNF649 PRRG3 ZFP36L1 ARL14 CYS1 CLDN15 ZFP62 GMFG NAGK NLRP6 CCL4 CORO2B KIF5C BTF3 TMPRSS12 PPFIA1 ADAMTS12 SUGP2 CRTAC1 GAS7 UQCC4 SLC22A1 TMEM208 PREX1 RPL21 SUCO IFTAP MAMLD1 SMARCA5 SH3D19 KYAT3 OASL TSPAN32 TMEM59L CLASP1 WDR72 RPL32 MYO1C PTGER3 IFNAR1 ESPL1 CCDC102A DNPH1 CIC FDFT1 MYO1D COX6C MCTS1 NDUFA12 DUSP18 HYPK NRXN2 C2CD5 RNASEH2C RTL8A RAB17 HBB SCML1 GOT1 ERVW-1 MRPL51 DERL2 TNNC1 SSH2 SPAG5 EGLN3 NOS2 FABP6 SPACA6 PPFIA2 HEPH MTSS1 FFAR4 SH3GL1 MED22 CSF3R KLHDC7A RAB30 MALSU1 SYCP1 RPS6KA3 MGMT HARS2 RASSF1 EPAS1 DDX25 MEP1B GDPD5 YIPF2 QRSL1 TNFAIP1 NDUFS7 MOB3A NFE2L2 SLC67A2 SMG9 CALCOCO1 WASHC3 MST1R JCHAIN DNAH2 VDAC2 SH3TC2 MCMBP WDR31 TRIM68 CEP72 DEPDC7 CIRBP RPS5 HINT2 RFLNB NME9 SLC25A34 TLE2 RC3H2 PCNX2 TG ABCC11 E2F5 TLE6 ZFHX3 PPME1 B3GNT3 ANKRD55 POLR1H SP1 CALN1 ALAD MAN2B1 MYH14 PCBD2 RALGDS SAMD4B NEMP2 MOB2 YTHDF3 DOT1L WDFY4 TAMM41 TMEM70 AKR7A2 MRPS11 DCLK2 MT-ND3 UPK1B NEURL1 ZDHHC23 ABL1 PPP2R2C ITGA2B CEBPZOS PATL1 FAAP100 PDGFA SERF1A MGAT4D ERRFI1 ASCL1 ANAPC11 TTC12 ZNF32 SEC61B TREML1 COXFA4 QRFPR FXYD1 RPS13 RASA4B PLCE1 SNRPA1 NKAP RSRC1 ARRDC4 GABRE NFIX C1D WDFY3 SYTL3 SKI POU2F2 NKIRAS2 LYAR ZNF419 TJP2 USP20 HTT SVEP1 LY75 LSM8 BPIFA1 SLC16A10 BAIAP3 PLXNA4 TTC39B RPS3A PSRC1 CDKN1A RBP2 LDHB SLC6A1 R3HDM1 CNR1 KCNMB1 ARL5B TATDN1 ATP5PO SLC6A19 GRM1 TNFRSF1A FANCE RREB1 LMNTD1 TFR2 NFKBID WWC3 COPS4 RDH16 GPR15 SEC61G CAMKMT SNX7 SAP18 DIPK2A MTMR11 MTCH2 KLHL15 EDA AKIP1 CCDC12 CCDC180 ARMCX2 MREG PPM1D APOA2 PTPN23 SLC5A10 AOAH RPL39 POU2AF3 PTRHD1 SAP30 MED13 LAMTOR5 RASAL2 ZSCAN4 TUBB ZNF684 AXIN1 SDHD RECQL4 TNRC18 ATP5PD RPS20 TBL1X UQCC5 TOB2 IGFBP2 RMI2 MALL PDZK1IP1 HSD11B2 MED7 SEZ6L MGST1 CC2D1A TRMT61A PML USP32 SNAP91 NDUFS5 MBP GABARAPL2 RSPH9 NOXA1 SPCS3 RGL2 FMC1 SEMA6A ITPRID1 WDSUB1 NUDT2 STAT3 HJURP COX6B1 CCDC159 PRKCG MTG2 NCAM1 GNG4 CHCHD2 PLCD3 SPOCK1 ZNF213 JAML DYNAP RNF19B COMMD5 RHNO1 UNC93B1 TRIAP1 HSD17B2 GTF2H5 TMBIM4 TGIF2 PSMB4 NDUFA1 MAP4K4 KCNS3 CISD1 G2E3 MRPL20 NEU3 ELP2 FGF1 H2AZ1 PLA2G4B COL21A1 FIGNL2 HSPD1 ZNF569 TMEM198 PPP1R35 CLMP DBI CCDC81 TMEM26 TMEM169 COPRS NUP62 HMMR TTBK1 OLFML2B IGSF11 PROX1 SYT4 CLRN3 RPL24 XKR6 EREG EIF4E1B COL4A3 SDK1 SETD7 AP2A1 SLC39A8 OPHN1 TRMT61B TEX22 STEAP4 HSD17B8 MAPT SGF29 HSPB2 RFC3 NTMT1 WWP1 FLACC1 CA11 F8A1 WNK1 RPS28 CARD9 DIP2B SVBP TMEM167A TGFA PUM1 GHDC CEP170B GFOD1 MRPL50 RAMP1 CHCHD10 UBALD1 ZNF613 AP4S1 INPP5B UQCC3 IL1R2 TPM4 MEIS3 ABTB3 PALM3 RPL37A RANBP2 DNASE2B ADAR CXCL6 MAP3K7CL ZNF541 B3GALNT1 MIDEAS NACA LSM7 TFF3 SSR4 TSPAN11 CNTN5 CCDC17 STAT5A TYMS FABP2 CHRM2 TRMT2B HECTD2 SRGN TLR8 BOD1L1 MYL6B TMEM259 MTFR2 TRA2A SPEN CEBPA TOB1 BABAM1 MNS1 KIF1B PSMC2 PET100 MRPL14 IL18 ZNF365 SYCE2 PRR7 LRRIQ4 PRICKLE4 DACT2 TARDBP CST7 TUBGCP5 SCD5 CYBB SLC16A7 SLC6A20 OGT CIB1 GPSM1 THOC3 HTR5A KRT7 FAM162A POU4F2 COL9A2 NDUFA13 PSMG4 ADH5 IL15 SERF2 RAB34 MSMB RPS14 ANXA4 HES4 MRPL43 CCDC175 HYKK RGS12 ATOX1 UBAP2L C1GALT1 CYP2A13 ZNF592 RPL37 SORBS2 CENPE NUP153 MYO9B ANKRD28 ZNF358 CIRSR SHC2 NCMAP CNN1 ALDH3B2 TECR CDKL1 TUBB2B IFRD1 NDUFS6 SIM2 HELZ2 TGFBR3 SERPINA9 ARID1B KDM5D ANKRD37 UBA52 PLET1 LCN2 YWHAZ EXOSC7 CLCA4 RPL36A AHSP GJB2 EEIG2 TMOD3 DQX1 MICAL2 SPTBN1 KCNA2 SLX9 GVQW3 MTX3 KLF6 TMEM240 NATD1 CEP170 ZNF787 WNT7B TRPV4 RND3 CFAP46 MSX1 COX5B TMPRSS2 ECE2 ACER2 ARHGAP29 ATP5IF1 TRMT10C DBNDD1 CLEC3A NIN DDO OSBPL7 ZNF554 MCCC2 NDUFAF2 MRPL36 ZG16 STX11 POLR2F SAFB2 MUC20 CALHM2 FBXL2 AK4 GPR84 METTL6 COA5 KL DNHD1 MED11 CFHR5 ANAPC15 RNF32 TFPI S1PR2 GIMD1 SLITRK2 XPR1 PTPRF NLRP5 SLC4A11 RMDN1 ARHGAP22 SLC22A13 B4GALT3 WDR11 RPS19 MLLT3 MRPS28 COX17 RPP30 KHDRBS3 GLRX2 KBTBD2 MRPL33 FAM3B LEAP2 CNTN2 HIF1A ARHGAP15 SLC24A3 NMNAT2 GSTO1 POLR2G SCT SYTL1 PDCL2 FAU MAP3K12 TMEM18 MRPS23 TTR TRDMT1 CDK1 ABCA7 NSG2 FLOT2 NUMA1 TMEM126B DNAI4 MAP2K6 TRABD2B TMEM130 ZFPM2 TMCC2 ATP5PF ATP2B1 CELF4 SLC5A2 WASF2 CRMP1 PHYHIP NRXN1 HUWE1 DAPK1 PLAAT4 SOX6 SLC35A5 DAG1 ACTG1 COA6 LTF MICOS13 NDUFAF8 THRB CPD TRAPPC2 TTC39C USH1C MYMX NDST4 USP22 MRRF CDK7 STAM SLC25A26 MSH5 AGO2 RPL27 EFCAB7 MFSD12 DPCD LNX2 SNRPD2 AK9 PHF12 RPL31 CKAP2L VMP1 RNF207 CDHR5 LAMC1 C19orf38 DAGLA ZNF343 POLR3G GLIS3 COX5A RASSF4 TMED8 KBTBD6 IER3IP1 TMEM145 MAN1A1 REV3L RPLP2 ILKAP ZNF697 RPL30 SHD ZNF75A TIMM10B NRTN PHGDH FOS CCDC9B ANKFN1 RPL5 VAMP5 SLC30A7 TRIM38 NDUFB8 MUC2 MIS18BP1 KAT8 RPL27A CCL11 SYP CMTM7 THAP5 NPAS2 ASIC1 RTP3 CEP20 COX20 PHLPP1 APOD COCH PBK POLR3GL EIF3K CA4 HMGA1 KRTCAP2 MRPL18 CAPN2 ZYX THYN1 EFHC1 EXOSC5 SMOC2 NUDT18 NDUFAF6 EBPL CPO ALDH1A2 SEPTIN5 RSPH3 RAB19 D2HGDH PARP11 PIN4 SNRPG NSG1 PLBD2 LYRM2 HIPK3 MYNN PSMB7 DEGS2 SGPL1 GPER1 SKP2 PDE1C EFCAB5 QPRT MIDN LRP8 HIPK1 SPDL1 SMARCA1 GATAD2B GREB1L MT3 AFM SDR39U1 MYO3A HRC CHD4 RORA FHIP1A MAP1A VWA7 MRPL19 SH2B3 UNC13A CLEC3B CDCA8 FREM1 SPDYC ADA2 SPATC1L ZNF286A CETN3 TMEM238 CXCL16 MBNL2 ZNFX1 SSBP1 CCDC191 ADPRM UBAP2 POM121C BCR RALGAPB HEMK1 SMDT1 VAMP1 ACVR1C ATP2B2 CA9 PRSS53 STX16 DCTN3 ACP6 SV2B BIRC5 FAM193B KLHDC9 SYNDIG1L ELF4 COL26A1 RRAD PHACTR2 CD101 RGS8 SLC16A1 MSI2 PRKCD PPIA TCEAL2 GSK3B GSTM3 LGALS2 NDUFB9 TDRD12 SERPINB7 IDNK APBB3 ZNF248 UXT RBM38 TRIB1 ZNF181 ATP6AP1 REL CD6 ATP6V1H GDF15 NFASC RARS2 TIMP2 PSMD8 SLC38A1 HACD1 WNT6 CARMIL3 MAP3K5 TULP4 NREP UBN1 MT-ND2 S100B HMOX1 HAUS1 CALHM5 SFXN2 TGFBR2 RNF44 AOPEP JRK SLC31A2 KLC3 ERI3 TXNDC11 KCNAB1 CLC CYP2E1 MGAT3 CCDC122 CSF2RA TOMM7 TH PKD1 EGR2 CCDC6 TNFAIP2 TMEM97 PADI2 UNKL MAPK11 UTP18 MITF SESN2 BOLA3 BRD4 SYT15 BCAS2 SRF SLC6A8 AFF4 POGZ ADSL ITPR2 TM4SF18 CALHM6 KIF19 ABCC10 ETS2 WNT9A DUSP5 SLIRP MUC5AC LAMC3 ATP5MC2 JKAMP USP13 ZNF772 B4GALNT2 F12 KLHL17 MMP15 COX4I2 MRPL54 CHST7 RAD54L2 IFITM5 RPS21 IL33 EGR1
